Gene lists read by software from the paper's tables and supplementary files (Rummagene). Names were converted to human gene symbols, whatever the organism studied; row order is not kept.

Genes (29): ADORA2A, GSK3B, SELP, PSEN1, PTPN11, TYMP, ADK, PYGM, CASP1, TYR, ITGAL, SELL, ADA, IGFBP3, MMP2, MCL1, ICAM1, HSP90AA1, CASP3, FYN, ITGB2, ACE, IDO1, F2, MMP9, HSPA8, CASP8, GAPDH, PSEN2
Column: pone.0362296.s002.xlsx-Network_Pharmacology_Data-name; pone.0362296.s002.xlsx-Network_Pharmacology_Data-shared_name

Paper: PMC13739116
